Paper: PMC6072217
Source: Rummagene, which extracts columns of genes from supplementary tables. Genes are given as human symbols even where the study used another organism, and not in the table's order.

Column: mmr-18-02-1297.nxml--A_Upregulated_DEGs
Caption: ribosomal protein (16) S5, ribosomal protein L7a pseudogene 12, semenogelin 1 and semenogelin 2 (**Table I**)  Top 10 upregulated and downregulated DEGsGeneHS3ST3A1XKR4C14orf37HYMAIWIF1SRGAP2CSRGAP2DQ592442MOGAT1LOC101928622B, downregulated degsZPBPPPDPFMSMBTSACCPIPTCEAL4RPS5RPL7AL2SEMG1SEMG2
Genes (16): PPDPF, HS3ST3A1, XKR4, RPS5, SEMG2, TCEAL4, PIP, TSACC, SEMG1, WIF1, ARMH4, SRGAP2, SRGAP2C, MOGAT1, MSMB, ZPBP
